Paper: PMC9325708 (part 2 of 2)
Source: Rummagene, which extracts columns of genes from supplementary tables. Genes are given as human symbols even where the study used another organism, and not in the table's order.

Column: 41467_2022_31873_MOESM3_ESM.xlsx-Data_S11-Unnamed_3
Caption: a causal role in each trait by integrating 722 deep human brain proteomes (Table **S1**)  Supplementary Data 1-17
Genes (657): ABCA8, ABHD15, ACADVL, ACBD4, ACHE, ACO1, ACOT1, ACOT13, ACOT8, ACP6, ACTR1B, ADAM10, ADD3, ADHFE1, ADO, ADORA2B, AGO2, AKIP1, ALG12, ALG14, ALG3, ALKBH8, ALOX15B, AMT, AMZ1, ANKHD1-EIF4EBP3, ANKRD10, ANKRD40, ANKRD9, APC2, APOC1, AREL1, ARHGAP1, ARHGAP19, ARIH2, ARL14EP, ARL17A, ARRDC1, ASAP1, ASPDH, ATOSA, ATP13A1, ATP23, ATP5MK, ATXN3, ATXN7, B3GLCT, B4GALNT1, BBOX1, BBS1, BCHE, BCL2L1, BEND4, BEST3, BIN3, BLTP3B, BMP8B, BMPR1B, BTN3A2, C1QTNF4, C4A, C4orf50, C5orf63, C8orf58, CAB39L, CACNA1B, CACNA1I, CALB2, CALHM2, CALN1, CAND1, CAPG, CAPRIN2, CARF, CASQ1, CAVIN1, CC2D2A, CCDC32, CCDC50, CCDC6, CCDC62, CCDC68, CCDC71, CCDC88C, CCDC92, CCS, CD2AP, CD38, CD40, CD46, CD82, CD8A, CDAN1, CDC14B, CDC42SE2, CDCA5, CDH13, CDH6, CDIP1, CDK10, CDKN2B, CEBPZOS, CEP43, CEP57, CERS5, CGREF1, CHCHD5, CHMP3, CHPT1, CHST1, CLOCK, CNNM1, CNNM2, CNPPD1, CNTLN, COA5, COA8, COQ3, COQ8A, CORO7, COX7A1, CPEB1, CPNE7, CREB3L4, CRLF3, CSE1L, CTCF, CTDNEP1, CTNNA1, CUL9, CUX1, CYP2D6, CZIB, DARS2, DBNDD1, DCAF17, DCAKD, DDHD2, DESI1, DIRAS1, DISP3, DNAH10, DNMBP, DOCK4, DOP1B, DOT1L, DPF1, DPY19L1, DPY19L3, DPYSL5, DRAM1, DSTYK, DUS2, DYM, DYNC2I1, DYNC2LI1, DYNLL1, DYRK1A, E2F1, ECI2, EDEM2, EED, EEF1AKMT3, EGFR, EIF2AK1, EIF2AK3, ELAC2, ELAPOR2, ENPP4, ENTREP3, EP300, EPHB2, ERBB2, ERCC2, ERCC8, ESYT2, ETS2, EVI5, EXOSC1, EZH2, FABP3, FADS1, FAHD2B, FAIM, FAM114A2, FAM171A1, FAM184B, FAM222B, FAM227A, FAM81A, FAM86B1, FAM8A1, FASTKD5, FBXL17, FBXO33, FBXO38, FCER1G, FCF1, FCGRT, FES, FKBP11, FOXN2, FRAT2, FUT2, FZD6, G2E3, GAL3ST3, GALNT10, GATAD2A, GATAD2B, GATB, GATC, GCC1, GEMIN7, GFM1, GGT7, GIGYF1, GIN1, GLCCI1, GLG1, GLIS3, GLTP, GMPPB, GNAI2, GNL3, GNPDA2, GOLGA1, GOPC, GOSR1, GOT2, GPC5, GPNMB, GPR135, GPR75, GPX1, GRM8, GSDME, GUF1, H2AJ, HARS1, HAUS4, HAX1, HCLS1, HCN3, HIBADH, HINT3, HLA-DQA1, HLA-DQB1, HLA-DRB5, HMBS, HNMT, HPCAL4, HSD3B7, HSPA9, HYAL1, HYDIN, HYI, ICA1L, IDUA, IFI27L2, IFT74, IKZF4, INCA1, INPP5B, INSYN2A, IP6K1, IREB2, ITGAX, ITPA, JRK, KANSL1, KAT8, KATNAL1, KBTBD2, KCNK3, KCNK6, KCNN3, KCTD21, KDM6B, KIAA0930, KIAA1143, KIF17, KIFBP, KLHL24, KNOP1, KNSTRN, KPNA2, KTN1, KYAT1, KYAT3, L3MBTL3, LAMTOR3, LARP6, LATS1, LETM2, LETMD1, LHPP, LIMK2, LMAN2L, LRFN5, LRP4, LRRC37A2, LRRC43, LRRC57, LRRC8A, LTBP3, LURAP1L, LYG1, LYSMD4, MAMSTR, MAN2A2, MAN2B2, MAP2K5, MAP3K7, MAPK3, MAU2, MAVS, MCHR1, MCM3AP, MDGA1, MED24, MED30, MED8, MEIOC, MEIS3, METTL16, METTL21A, MFF, MIEF1, MIEF2, MINDY2, MOBP, MOGS, MPHOSPH9, MRM2, MRPL34, MRPL43, MRPS31, MRPS33, MTCH2, MTERF1, MTMR2, MTRFR, MYH3, MYO15A, MYOM2, MYRIP, MZF1, NABP1, NADK, NAGA, NBEAL1, NCOR1, NCSTN, NDUFA2, NDUFAF6, NDUFAF7, NEK4, NINL, NIP7, NMB, NOP58, NOS2, NPAT, NPM3, NPTXR, NR3C1, NRDC, NT5DC1, NUBP2, NUDCD3, NUP160, NUP50, NUP85, NUP88, NYAP1, OPRK1, OPRL1, ORC4, ORMDL3, OSMR, OTUD7A, PACSIN2, PACSIN3, PARL, PAWR, PCCB, PCDH18, PCDHA10, PCDHB2, PCDHGA2, PCDHGC3, PCGF3, PCNX1, PDCD5, PDIA3, PDLIM2, PEF1, PGAP3, PHF20, PIK3CD, PIM3, PIP4K2C, PJA2, PLCD3, PLCE1, PLCL1, PLEC, PLEKHB1, PLEKHG5, PLEKHM1, PLEKHM2, PLEKHO1, PLPP5, PLXDC1, PMVK, POC1B, POGZ, POLH, POLR1D, POLR2E, POLR2M, POU6F2, PPA2, PPFIA2, PPL, PPP1CB, PRKAR2A, PROCA1, PRPH2, PRR13, PSEN2, PSME4, PTK6, PTPN1, PTPRJ, PYGL, QPCT, QRICH1, RAB29, RABGAP1L, RAD9A, RARS1, RASAL2, RASD2, RASL12, RBBP5, RBL2, RBM6, RC3H1, RCBTB1, REEP3, RELT, RERE, RGS19, RHEBL1, RIF1, RIMS3, RIT1, RIT2, RNASEH2C, RNF111, RNF123, RNF180, RNF24, RNF4, RNF40, RPA3, RPGRIP1L, RPIA, RPL12, RPRD2, RPS11, RPS26, RSPO3, RSRC2, SACK1H, SAMD10, SBF2, SCARB2, SCFD1, SDK1, SELENOM, SEMA3B, SEMA3F, SEMA5B, SEMA6A, SEMA6C, SENP6, SENP7, SEPTIN1, SEPTIN10, SEPTIN11, SERGEF, SETD1A, SETD6, SF3B1, SGIP1, SGTB, SH3TC2, SHISA5, SIKE1, SLC12A5, SLC16A10, SLC16A8, SLC25A12, SLC25A24, SLC25A27, SLC2A4, SLC35F6, SLC35G2, SLC43A3, SLC49A3, SLC4A8, SLC7A6OS, SLC7A8, SLC9A8, SLCO1C1, SLF1, SLTM, SLU7, SLX4IP, SMDT1, SMIM14, SMIM19, SNF8, SNX11, SNX16, SNX17, SNX19, SNX32, SORBS3, SPATA2L, SPATA6, SPATS2, SPCS1, SPCS3, SPG7, SPPL3, SPRY4, SPTLC2, SRI, SRP14, STAT6, STAU1, STK4, STOX1, STRC, STX4, STX6, STXBP5, SUCLG2, SUOX, SYT4, TAL1, TBC1D7, TCF25, TCP10L, TECPR1, TFPI, THAP5, THBS3, THEM4, THNSL1, THOC5, THOC7, TIMP4, TIPIN, TLCD3B, TLCD4, TM2D1, TMCC3, TMEM163, TMEM216, TMEM223, TMEM229A, TMEM258, TMEM259, TMEM81, TNFRSF25, TNKS2, TOM1L2, TOMM34, TRAF3, TRAF3IP2, TRANK1, TREM2, TRIM33, TRIM47, TRIM8, TRMT61A, TSC22D4, TSFM, TSPAN15, TSPAN31, TTC28, TWSG1, TXNDC16, U2AF1L4, UBA6, UBE2D3, UBE2W, UBE2Z, UBOX5, UBXN2B, UGDH, ULK2, UNC13D, UNC45A, UNC79, UTP18, VPS29, VPS39, VPS4A, VRK1, VSIG2, VSTM2L, VWA1, VWA5B2, WBP2, WDR55, WNT2B, XPNPEP1, XPO1, YIPF4, YOD1, YPEL3, YWHAB, YWHAH, ZBTB25, ZBTB3, ZC3H7B, ZC3H8, ZCCHC7, ZDHHC21, ZFP62, ZFYVE28, ZKSCAN7, ZNF197, ZNF211, ZNF26, ZNF304, ZNF334, ZNF445, ZNF493, ZNF501, ZNF502, ZNF584, ZNF646, ZNF660, ZNF718, ZNF738, ZNF749, ZNF804A, ZNG1A, ZSWIM7, ZWILCH

Column: 41467_2022_31873_MOESM3_ESM.xlsx-Data_S12-Unnamed_1
Caption: a causal role in each trait by integrating 722 deep human brain proteomes (Table **S1**)  Supplementary Data 1-17
Genes (654): ABCA8, ABHD15, ACADVL, ACBD4, ACHE, ACO1, ACOT1, ACOT13, ACOT8, ACP6, ACTR1B, ADAM10, ADD3, ADHFE1, ADO, ADORA2B, AGO2, AKIP1, ALG12, ALG14, ALG3, ALKBH8, ALOX15B, AMT, AMZ1, ANKHD1-EIF4EBP3, ANKRD10, ANKRD40, ANKRD9, APC2, APOC1, AREL1, ARHGAP1, ARHGAP19, ARIH2, ARL14EP, ARL17A, ARRDC1, ASAP1, ASPDH, ATOSA, ATP13A1, ATP23, ATP5MK, ATXN3, ATXN7, B3GLCT, B4GALNT1, BBOX1, BBS1, BCHE, BCL2L1, BEND4, BEST3, BIN3, BLTP3B, BMP8B, BMPR1B, BTN3A2, C1QTNF4, C4A, C4orf50, C5orf63, C8orf58, CAB39L, CACNA1B, CACNA1I, CALB2, CALHM2, CALN1, CAND1, CAPG, CAPRIN2, CARF, CASQ1, CAVIN1, CC2D2A, CCDC32, CCDC50, CCDC6, CCDC62, CCDC68, CCDC71, CCDC88C, CCDC92, CCS, CD2AP, CD38, CD40, CD46, CD82, CD8A, CDAN1, CDC14B, CDC42SE2, CDCA5, CDH13, CDH6, CDIP1, CDK10, CDKN2B, CEBPZOS, CEP43, CEP57, CERS5, CGREF1, CHCHD5, CHMP3, CHPT1, CHST1, CLOCK, CNNM1, CNNM2, CNPPD1, CNTLN, COA5, COA8, COQ3, COQ8A, CORO7, COX7A1, CPEB1, CPNE7, CREB3L4, CRLF3, CSE1L, CTCF, CTDNEP1, CTNNA1, CUL9, CUX1, CYP2D6, CZIB, DARS2, DBNDD1, DCAF17, DCAKD, DDHD2, DESI1, DIRAS1, DISP3, DNAH10, DNMBP, DOCK4, DOP1B, DOT1L, DPF1, DPY19L1, DPY19L3, DPYSL5, DRAM1, DSTYK, DUS2, DYM, DYNC2I1, DYNC2LI1, DYNLL1, DYRK1A, E2F1, ECI2, EDEM2, EED, EEF1AKMT3, EGFR, EIF2AK1, EIF2AK3, ELAC2, ELAPOR2, ENPP4, ENTREP3, EP300, EPHB2, ERBB2, ERCC2, ERCC8, ESYT2, ETS2, EVI5, EXOSC1, EZH2, FABP3, FADS1, FAHD2B, FAIM, FAM114A2, FAM171A1, FAM184B, FAM222B, FAM227A, FAM81A, FAM86B1, FAM8A1, FASTKD5, FBXL17, FBXO33, FBXO38, FCER1G, FCF1, FCGRT, FES, FKBP11, FOXN2, FRAT2, FUT2, FZD6, G2E3, GAL3ST3, GALNT10, GATAD2A, GATAD2B, GATB, GATC, GCC1, GEMIN7, GFM1, GGT7, GIGYF1, GIN1, GLCCI1, GLG1, GLIS3, GLTP, GMPPB, GNAI2, GNL3, GNPDA2, GOLGA1, GOPC, GOSR1, GOT2, GPC5, GPNMB, GPR135, GPR75, GPX1, GRM8, GSDME, GUF1, H2AJ, HARS1, HAUS4, HAX1, HCLS1, HCN3, HIBADH, HINT3, HLA-DQA1, HLA-DQB1, HLA-DRB5, HMBS, HNMT, HPCAL4, HSD3B7, HSPA9, HYAL1, HYDIN, HYI, ICA1L, IDUA, IFI27L2, IFT74, IKZF4, INCA1, INPP5B, INSYN2A, IP6K1, IREB2, ITGAX, ITPA, JRK, KANSL1, KAT8, KATNAL1, KBTBD2, KCNK3, KCNK6, KCNN3, KCTD21, KDM6B, KIAA0930, KIAA1143, KIF17, KIFBP, KLHL24, KNOP1, KNSTRN, KPNA2, KTN1, KYAT1, KYAT3, L3MBTL3, LAMTOR3, LARP6, LATS1, LETM2, LETMD1, LHPP, LIMK2, LMAN2L, LRFN5, LRP4, LRRC37A2, LRRC43, LRRC57, LRRC8A, LTBP3, LURAP1L, LYG1, LYSMD4, MAMSTR, MAN2A2, MAN2B2, MAP2K5, MAP3K7, MAPK3, MAU2, MAVS, MCHR1, MCM3AP, MDGA1, MED24, MED30, MED8, MEIOC, MEIS3, METTL16, METTL21A, MFF, MIEF1, MIEF2, MINDY2, MOBP, MOGS, MPHOSPH9, MRM2, MRPL34, MRPL43, MRPS31, MRPS33, MTCH2, MTERF1, MTMR2, MTRFR, MYH3, MYO15A, MYOM2, MYRIP, MZF1, NABP1, NADK, NAGA, NBEAL1, NCOR1, NCSTN, NDUFA2, NDUFAF6, NDUFAF7, NEK4, NINL, NIP7, NMB, NOP58, NOS2, NPAT, NPM3, NPTXR, NR3C1, NRDC, NT5DC1, NUBP2, NUDCD3, NUP160, NUP50, NUP85, NUP88, NYAP1, OPRK1, OPRL1, ORC4, ORMDL3, OSMR, OTUD7A, PACSIN2, PACSIN3, PARL, PAWR, PCCB, PCDH18, PCDHA10, PCDHB2, PCDHGA2, PCDHGC3, PCGF3, PCNX1, PDCD5, PDIA3, PDLIM2, PEF1, PGAP3, PHF20, PIK3CD, PIM3, PIP4K2C, PJA2, PLCD3, PLCE1, PLCL1, PLEC, PLEKHB1, PLEKHG5, PLEKHM1, PLEKHM2, PLEKHO1, PLPP5, PLXDC1, PMVK, POC1B, POGZ, POLH, POLR1D, POLR2E, POLR2M, POU6F2, PPA2, PPFIA2, PPL, PPP1CB, PRKAR2A, PROCA1, PRPH2, PRR13, PSEN2, PSME4, PTK6, PTPN1, PTPRJ, PYGL, QPCT, QRICH1, RAB29, RABGAP1L, RAD9A, RARS1, RASAL2, RASD2, RASL12, RBBP5, RBL2, RBM6, RC3H1, RCBTB1, REEP3, RELT, RERE, RGS19, RHEBL1, RIF1, RIMS3, RIT1, RIT2, RNASEH2C, RNF111, RNF123, RNF180, RNF24, RNF4, RNF40, RPA3, RPGRIP1L, RPIA, RPL12, RPRD2, RPS11, RPS26, RSPO3, RSRC2, SACK1H, SAMD10, SBF2, SCARB2, SCFD1, SDK1, SELENOM, SEMA3B, SEMA3F, SEMA5B, SEMA6A, SEMA6C, SENP6, SENP7, SERGEF, SETD1A, SETD6, SF3B1, SGIP1, SGTB, SH3TC2, SHISA5, SIKE1, SLC12A5, SLC16A10, SLC16A8, SLC25A12, SLC25A24, SLC25A27, SLC2A4, SLC35F6, SLC35G2, SLC43A3, SLC49A3, SLC4A8, SLC7A6OS, SLC7A8, SLC9A8, SLCO1C1, SLF1, SLTM, SLU7, SLX4IP, SMDT1, SMIM14, SMIM19, SNF8, SNX11, SNX16, SNX17, SNX19, SNX32, SORBS3, SPATA2L, SPATA6, SPATS2, SPCS1, SPCS3, SPG7, SPPL3, SPRY4, SPTLC2, SRI, SRP14, STAT6, STAU1, STK4, STOX1, STRC, STX4, STX6, STXBP5, SUCLG2, SUOX, SYT4, TAL1, TBC1D7, TCF25, TCP10L, TECPR1, TFPI, THAP5, THBS3, THEM4, THNSL1, THOC5, THOC7, TIMP4, TIPIN, TLCD3B, TLCD4, TM2D1, TMCC3, TMEM163, TMEM216, TMEM223, TMEM229A, TMEM258, TMEM259, TMEM81, TNFRSF25, TNKS2, TOM1L2, TOMM34, TRAF3, TRAF3IP2, TRANK1, TREM2, TRIM33, TRIM47, TRIM8, TRMT61A, TSC22D4, TSFM, TSPAN15, TSPAN31, TTC28, TWSG1, TXNDC16, U2AF1L4, UBA6, UBE2D3, UBE2W, UBE2Z, UBOX5, UBXN2B, UGDH, ULK2, UNC13D, UNC45A, UNC79, UTP18, VPS29, VPS39, VPS4A, VRK1, VSIG2, VSTM2L, VWA1, VWA5B2, WBP2, WDR55, WNT2B, XPNPEP1, XPO1, YIPF4, YOD1, YPEL3, YWHAB, YWHAH, ZBTB25, ZBTB3, ZC3H7B, ZC3H8, ZCCHC7, ZDHHC21, ZFP62, ZFYVE28, ZKSCAN7, ZNF197, ZNF211, ZNF26, ZNF304, ZNF334, ZNF445, ZNF493, ZNF501, ZNF502, ZNF584, ZNF646, ZNF660, ZNF718, ZNF738, ZNF749, ZNF804A, ZNG1A, ZSWIM7, ZWILCH

Column: 41467_2022_31873_MOESM3_ESM.xlsx-Data_S13-Supplementary_Data_13_24_shared_causal_mRNAs_between_the_psychiatric_and_neurodegenerative_diseases; 41467_2022_31873_MOESM3_ESM.xlsx-Data_S13-Unnamed_1
Caption: a causal role in each trait by integrating 722 deep human brain proteomes (Table **S1**)  Supplementary Data 1-17
Genes (22): ACOT1, ADAM10, ARL17A, C1QTNF4, CCDC6, G2E3, HSD3B7, KANSL1, KAT8, LRRC37A2, MTCH2, NBEAL1, NCOR1, NDUFAF6, NUP160, PTPRJ, SETD1A, SLTM, STX4, TLCD3B, WDR55, ZNF660

Column: 41467_2022_31873_MOESM3_ESM.xlsx-Data_S14-Unnamed_1
Caption: a causal role in each trait by integrating 722 deep human brain proteomes (Table **S1**)  Supplementary Data 1-17
Genes (145): ACOT1, ADAM10, APOC1, ARHGAP1, ARHGAP19, ARIH2, ASAP1, ATXN3, BIN3, C1QTNF4, CAND1, CAVIN1, CC2D2A, CCDC6, CCDC71, CD2AP, CEP43, CHCHD5, CSE1L, CTCF, CUL9, CUX1, DDHD2, DNMBP, DUS2, DYNLL1, DYRK1A, E2F1, ECI2, EED, EP300, ERCC2, ETS2, EXOSC1, EZH2, FAM184B, FASTKD5, FBXO33, FCER1G, GATAD2B, GFM1, GNAI2, GNL3, GOSR1, HAX1, HIBADH, HSD3B7, HSPA9, HYI, INCA1, KANSL1, KAT8, KCNN3, KNOP1, KPNA2, KTN1, L3MBTL3, LETMD1, MAVS, MFF, MIEF1, MIEF2, MTCH2, MTRFR, NCOR1, NDUFA2, NIP7, NOP58, NPM3, NR3C1, NRDC, NUBP2, NUDCD3, NUP160, NUP50, NUP85, NUP88, PARL, PCCB, PCGF3, PDIA3, PEF1, PLEC, POGZ, POLR1D, POLR2E, POLR2M, PPA2, PPL, PPP1CB, PYGL, QPCT, QRICH1, RARS1, RBBP5, RBL2, RC3H1, RIF1, RNF4, RNF40, RPA3, RPGRIP1L, RPL12, RPS11, SCARB2, SCFD1, SETD1A, SF3B1, SLC25A12, SLTM, SNX17, SNX32, SORBS3, SRI, SRP14, STAT6, STAU1, STX4, STX6, STXBP5, TBC1D7, THOC7, TMEM216, TOMM34, TRAF3, TRIM33, TSFM, TSPAN15, U2AF1L4, UBA6, UBE2D3, UBE2W, UBE2Z, UBXN2B, VPS29, WDR55, XPO1, YOD1, YPEL3, YWHAB, YWHAH, ZFP62, ZNF445, ZNF646, ZSWIM7

Column: 41467_2022_31873_MOESM3_ESM.xlsx-Data_S14-Unnamed_3
Caption: a causal role in each trait by integrating 722 deep human brain proteomes (Table **S1**)  Supplementary Data 1-17
Genes (53): ACOT1, ADAM10, APOC1, ATXN3, BIN3, CCDC6, CD2AP, CHCHD5, DYRK1A, E2F1, EED, ERCC2, FCER1G, GNL3, HSD3B7, HSPA9, INCA1, KANSL1, KAT8, KCNN3, KNOP1, L3MBTL3, LETMD1, MTCH2, NCOR1, NOP58, NR3C1, NUBP2, NUDCD3, NUP160, NUP50, PCGF3, POLR2E, PYGL, QRICH1, RNF4, RNF40, RPGRIP1L, SCARB2, SCFD1, SETD1A, SLTM, SNX32, STAU1, STX4, STX6, TSFM, UBA6, UBE2D3, WDR55, XPO1, YPEL3, ZSWIM7

Column: 41467_2022_31873_MOESM3_ESM.xlsx-Data_S14-Unnamed_4
Caption: a causal role in each trait by integrating 722 deep human brain proteomes (Table **S1**)  Supplementary Data 1-17
Genes (42): ATXN3, BIN3, C1QTNF4, CC2D2A, CCDC6, CUX1, DNMBP, DYRK1A, E2F1, ECI2, EED, EP300, EXOSC1, EZH2, FASTKD5, GOSR1, HSD3B7, HYI, INCA1, KANSL1, KNOP1, KPNA2, KTN1, MFF, MTCH2, NCOR1, NDUFA2, NR3C1, NUP160, NUP85, NUP88, PDIA3, POLR2E, PPP1CB, RPS11, SETD1A, STAT6, STX6, STXBP5, YPEL3, ZNF445, ZNF646

Column: 41467_2022_31873_MOESM3_ESM.xlsx-Data_S14-Unnamed_5
Caption: a causal role in each trait by integrating 722 deep human brain proteomes (Table **S1**)  Supplementary Data 1-17
Genes (28): ARIH2, ATXN3, CCDC6, DUS2, DYRK1A, EED, EZH2, MFF, NCOR1, NR3C1, NUP160, PARL, PLEC, PPP1CB, QPCT, RBBP5, RC3H1, RIF1, SETD1A, SF3B1, SNX17, STX6, STXBP5, TMEM216, TRAF3, TSPAN15, YOD1, ZFP62

Column: 41467_2022_31873_MOESM3_ESM.xlsx-Data_S14-Unnamed_6
Caption: a causal role in each trait by integrating 722 deep human brain proteomes (Table **S1**)  Supplementary Data 1-17
Genes (19): CAND1, CD2AP, CTCF, CUL9, DYNLL1, DYRK1A, E2F1, EED, HIBADH, HSPA9, MTRFR, NCOR1, NOP58, PPA2, RBL2, RPA3, TBC1D7, TMEM216, TRIM33

Column: 41467_2022_31873_MOESM3_ESM.xlsx-Data_S14-Unnamed_7
Caption: a causal role in each trait by integrating 722 deep human brain proteomes (Table **S1**)  Supplementary Data 1-17
Genes (18): ASAP1, ATXN3, CCDC71, ETS2, GFM1, GOSR1, MTCH2, NIP7, PCCB, POLR1D, POLR2E, RBBP5, RBL2, RNF4, SLTM, SRI, UBE2Z, YWHAB

Column: 41467_2022_31873_MOESM3_ESM.xlsx-Data_S14-Unnamed_8
Caption: a causal role in each trait by integrating 722 deep human brain proteomes (Table **S1**)  Supplementary Data 1-17
Genes (12): CCDC6, DDHD2, EXOSC1, HAX1, KNOP1, NRDC, POLR2M, RNF4, SCARB2, SLTM, SORBS3, UBXN2B

Column: 41467_2022_31873_MOESM3_ESM.xlsx-Data_S14-Unnamed_9
Caption: a causal role in each trait by integrating 722 deep human brain proteomes (Table **S1**)  Supplementary Data 1-17
Genes (9): CEP43, HAX1, NUP160, PEF1, RPA3, STX4, THOC7, U2AF1L4, WDR55

Column: 41467_2022_31873_MOESM3_ESM.xlsx-Data_S14-Unnamed_10
Caption: a causal role in each trait by integrating 722 deep human brain proteomes (Table **S1**)  Supplementary Data 1-17
Genes (6): ATXN3, EP300, PPP1CB, RARS1, SLC25A12, TBC1D7

Column: 41467_2022_31873_MOESM3_ESM.xlsx-Data_S14-Unnamed_11
Caption: a causal role in each trait by integrating 722 deep human brain proteomes (Table **S1**)  Supplementary Data 1-17
Genes (5): ATXN3, CAVIN1, MIEF1, NCOR1, SF3B1
